Paper: PMC12420237
Gene lists read by software from the paper's tables and supplementary files (Rummagene). Names were converted to human gene symbols, whatever the organism studied; row order is not kept.

Column: fonc-15-1628729.nxml-Table_2-Gene
Genes (26): TRIM11, TRIM14, TRIM15, TRIM16, TRIM17, TRIM21, TRIM22, TRIM23, TRIM24, TRIM25, TRIM27, TRIM29, TRIM3, TRIM31, TRIM32, TRIM37, TRIM40, TRIM44, TRIM47, TRIM50, TRIM54, TRIM58, TRIM59, TRIM65, TRIM69, TRIM7
